Gene lists read by software from the paper's tables and supplementary files (Rummagene). Names were converted to human gene symbols, whatever the organism studied; row order is not kept.

Genes (5): PTPRC IL2RG CD3D AR CORO1A
Column: bmb-52-625.nxml--Gene
Caption: in different genes. Different types of SCID based on the immunophenotype are summarized in **Table 1**  Classification of SCID based on the immunophenotypeIL2RGARRAG 1CD3DPTPRCCORO1A

Paper: PMC6889892
